Paper: PMC7158060
Gene lists read by software from the paper's tables and supplementary files (Rummagene). Names were converted to human gene symbols, whatever the organism studied; row order is not kept.

Column: 12915_2020_769_MOESM4_ESM.docx-0-target_transcript
Caption: 1d and S1A. RNA fractions were then used in RT-qPCR (primers listed in Table **S3**)  Table S3. Primers used in this study
Genes (26): ZDHHC8 CCND1 RPS3 CAGE1 PIGG NAPRT MRPL9 TRDMT1 GIPC1 MACROH2A1 NSUN2 MCFD2 DNMT1 SZRD1 TCF25 NDUFB7 GAPDH PWP2 SCO1 MAP2K2 RTN3 HPRT1 CINP OSBPL8 GID8 CCT5

Column: 12915_2020_769_MOESM8_ESM.xlsx-Table_S5B_Transcriptome-Unnamed_1; 12915_2020_769_MOESM8_ESM.xlsx-Table_S5B_Transcriptome-Unnamed_45; 12915_2020_769_MOESM16_ESM.xlsx-Transcriptome_Fractions-Unnamed_1
Caption: middle and bottom panels in Fig. S3C, as well as the ‘zoomed plots’, Table **S5**  Table S5. A: Candidate sites detected in ribosome RNA repeat unit. B: Candidate sites detected transcriptome-wide. Candidate sites in red have been analysed by amplicon bsRNA-seq. C: Candidate sites detected in mature tRNA transcripts
Genes (695): SH3PXD2A RPSA P3H1 PRKCA DHX33 STK32C CABIN1 LRP11 NSD2 MSL1 ZBTB46 PEF1 TXNL4A CAGE1 NDUFV1 ICMT ZNF692 ETF1 TCF25 SLC35A4 RAB1B SNRPD3 HNRNPH1 DMAC2 DENND5B IGFBP6 FAM50A NAAA NISCH NUP210 SNRNP70 APBA3 PPIA PPIF FANCG SNF8 PTGFRN RABEPK FASN MAN1B1 PSME3 DAZAP1 POFUT1 COPS5 RBM23 FIG4 PTEN SHMT2 PIH1D1 LAMC1 AGO2 TYSND1 MXD4 FANCA EIF4G1 DPP9 PRRC2B PARP12 PDE4D MMS19 SMG1 GAK NT5DC2 WDR77 ECE1 LONP2 OAF ABCB8 TOR4A TBC1D9B BARX1 UNC13B RPS6KB2 ARMC9 SKIC8 SLC1A1 CCDC167 NUDT3 AKIRIN1 ARHGAP10 PAM ZNF236 VKORC1 ATP5F1D TAFA2 WIPI1 NSUN2 APEH B3GALNT2 COL4A1 ZMAT2 BASP1 QSOX1 NEDD4L CAD SPIRE2 UPF1 TK1 CHST12 FBRSL1 KIF18B TARS1 AGO1 ASB13 RPS29 TCOF1 POMT2 ITPR3 ABLIM2 CASC3 SERP1 MIDN FAM120AOS RPS26 TTC3 UNKL TRIM28 PLD6 NUP133 H2AZ2 FASTK SET LETM1 BCAP31 AP2A1 SUZ12 EEF2 HDGF RBCK1 RPL10A URM1 CDC34 ATP5F1B ACOT8 SEMA3B FAM120A CCDC124 GAPDH EMB MCFD2 FBXW5 PSD3 SERINC3 GHDC SAPCD2 WWTR1 ACTR2 RERE ELAC2 TMEM183A TRUB2 DST RNGTT TMEM219 MCAM NFYA SYNGR1 UTP6 ZFP36L2 UBR4 ANKS1A PXMP4 BRCA1 MPRIP ATG13 MYH9 ARAP1 RHOBTB3 C19orf33 ERGIC2 PCYT2 HYI DVL1 AP1M2 RNF11 PITX1 FBF1 BCL7C PTK2 NECTIN2 WDR11 SLC16A3 PICK1 PPP1R3E TBL1X SHISA5 DHRS7 COL16A1 NADSYN1 AIFM2 ILF3 PJA2 PHF14 SRRT NHSL2 PTPA RANGAP1 NCDN FUOM KCMF1 STYXL1 SMG7 PPP1R12C PSMD2 PC PLCG1 INF2 NPR3 NIBAN2 RNF130 ACAP1 PHF19 ZC3H18 KIF2C OSBP OXSR1 RBBP8 MED24 MVD IRAK4 CD59 MAP3K5 IARS1 ISOC2 PFDN5 CEBPB ELOB NVL COPS7A LRFN4 EHBP1L1 C1orf122 POLE COLGALT1 ADGRE3 ZNF562 RCC1L TMED9 YY1 LRP5 PSMD11 JPH1 PLCD3 SALL4 TUBA1C COQ8B HEXD ACTN4 EDA GTF2I EDC3 ATP13A1 TMEM181 CCT7 APRT EIF2S3 TBC1D16 COQ6 MRPL52 PABPC1 SPAG16 B4GALT2 BMPR1A MEPCE SYMPK PLCB3 CRY1 GIPC1 MCF2L GON4L SAMD11 SNRNP200 RNF212 ZYG11B MAST2 SMARCA4 ANKRD9 EXOC7 CCNT1 SDF4 CNNM3 NAA50 RALGDS GRAMD4 SZRD1 UBTF PDXK LGMN CNP CS ITGA3 WDR1 ANKH PLPP6 KXD1 AGTPBP1 PLD3 CDV3 LAMA4 ADRM1 ADAM15 NEK7 KRT80 MAP2K1 RTN3 USP24 PCNT PGPEP1 FAAP100 RPS3 SCMH1 VPS26B ASPHD1 TANGO6 PCSK6 FHOD3 CBARP TMEM9B GCN1 ATG9A ZNF587 UNC119 CCDC51 TPCN1 PDE3A AP1G2 PDCD6IP MID1IP1 RNF123 UVRAG INTS1 GTF3C1 NGRN MTHFD1L CYB5R5 NME6 IGF2R TMEM138 CUEDC1 RPL27 TIMM50 C3orf18 KDM6A ANTXR1 FGFR4 TM9SF3 BRAT1 POLRMT ZNF335 LRRC41 FBXW9 FJX1 DDA1 NELFB TRIM25 SH2B3 MRPS25 ISG15 MCUR1 MTCL2 CD63 SBF1 RPL38 PI4K2B SELENOO MYO18A RPS27L PPM1G MACROH2A1 TENT4A KIF1B MAPKAPK5 STUB1 NETO2 MAPK12 NAGLU RPS28 METTL27 SHF CCT5 GUSB FURIN POLM HMGA1 LOXL2 IL17RA AP1B1 CILK1 ABHD14B PXDN MCRIP2 TARBP1 OSBPL8 CCDC28A WNT10B PSMD3 RPLP1 ERLEC1 OTUD5 RFT1 SPATA20 RTEL1 IGFBP2 IPO5 LIMD1 MKNK2 SPTBN2 ESYT2 TFPI TSPYL2 DYM ZNFX1 PLPP2 TARBP2 TBXT KRT17 URB1 SLC38A5 PIAS4 AIG1 MLLT3 EPHB4 FAM220A PCSK7 BRD9 RPS2 GNPAT PDAP1 ALMS1 MAPK8IP1 URI1 LTBP3 LIMS1 CINP STON2 DESI1 GTSE1 ZNF74 MBD3 NPLOC4 CTU2 SLC2A13 USP22 DPP7 MID1 FAM107B MAPKAPK2 DIAPH1 PLOD3 EARS2 CCDC3 ADARB2 KIF26A ARHGEF17 CTIF DGCR2 ATP13A2 ANKRD11 PBXIP1 PPP2R5D NMT1 XYLT2 SREK1 DHX37 YTHDC2 TMEM65 COX18 PIGQ MYO5A ZNF672 KRT7 FBXL19 ENTR1 RPL35 OGFR ANKRD10 MANBAL TRAP1 MYBL2 PPP1CB PNPLA6 GID8 GCDH DBI STX16 CHD7 QSOX2 TBKBP1 TBL3 SFXN3 MRC2 DENND1A FMNL1 SLC19A1 WRAP73 SELENOH PTPN13 TKFC PFKM CAMSAP1 SMARCC1 BIRC7 PACS2 DAPK1 TOP1MT TUBGCP2 TRAF7 PPM1F SH3GL1 DDX46 DDX19B ENAH COQ4 PPP6R2 ATP2B1 B4GALNT1 BIRC6 TP53I13 PAAF1 NDUFB7 ZNF511 SLC25A33 MAU2 CAMK2N1 FSTL3 H3-3B DDX19A GPAA1 LMO7 CORO1C H3C12 FBXL6 BMS1 GTF2IRD1 RCC2 SERBP1 PKP3 PARP14 LAMC3 LMAN2 TFR2 MXRA7 ZNF354B DTX2 ALG8 GRB2 HECTD1 MAZ COL22A1 CNTROB HECTD4 EVPL POP4 COL4A5 SYNJ2 LAMB1 NELFCD TALDO1 TNKS2 BCR RSL1D1 TCTA IGFBP7 LRPPRC SCO1 HARS1 NEDD8 CYBC1 CC2D1B AKR7A2 TEAD1 KRR1 B9D1 AP2B1 NF2 ZNF584 NDUFS7 FARP2 DCTN1 ASB6 AFAP1L1 PPP5C TTLL1 FADS2 PCF11 FKBP10 AP5B1 LARP4B EFR3A GPR137 EHMT1 HEXB CLCN7 ZNF674 CPD ZNF354A PSMC2 SS18L1 PPP6R3 SRCAP SUOX SSBP4 LRSAM1 TMEM64 SPG7 MAD1L1 ITGA6 YAP1 KIAA0930 COX6B1 POLR2B CYTH1 INTS6 GALM YARS1 BAG2 HIGD2A CPSF1 POMGNT1 C12orf43 PPP1R26 HDAC4 PIGG SLC35H1 NUDC ALDH3B1 BMP1 WDR74 SLC35B4 KCNAB2 MAPK3 UBL7 COL7A1 ZNF655 ZBTB20 FAF2 CCNG1 ASXL1 CCNF RCN1 GABRE TMEM53 AGAP1 UBE2Q2 SETD1B MEGF6 AMOTL1 LMAN1 PCCB DBNL FARP1 PPIP5K1 EXOC6 SNAPC4 PTPRF MED4 BBS4 DFFB PSMC3 CSNK1A1 GORASP1 CHD4 EEF1A1 SUDS3 CRIM1 IMPA2 GGACT FOXF2 RPLP0 MARCKS RPS5 SEC16A CHD3 DHRS4 WIZ EPN1 RPL28 PEX26 DGKZ METTL6 CARD10 INTS11 ATP2A2 COL4A2 ZMIZ1 KMT2A XRCC3 NCOR1 MCM3AP HACE1 CAPN7 WIPF1 EFTUD2 H2AX CAMTA1

Column: 12915_2020_769_MOESM16_ESM.xlsx-F1234_Clustering-Unnamed_1
Caption: with bsRNA-seq data for each fraction available in biological triplicates (see Fig. S2, Table **S8**)  Table S8. A: Non-conversion level of high confidence candidate site across the four gradient fractions. Sites marked in red were assessed by amplicon bsRNA-seq. B: Clustering of protein-coding candidate sites across all four gradient fractions - F1234. Sites marked in red were assessed by amplicon bsRNA-seq. C: Clustering of protein-coding candidate sites across three gradient fractions - F234. Sites marked in red were assessed by amplicon bsRNA-seq. D: Differential methylation analysis by linear regression test across the gradient fractions. All high confidence candidate sites with sufficient coverage are included in this analysis. Sites with FDR < 0.05 are highlighted in red, sites with ≥10% relative negative or positive change are highlighted in green and yellow, respectively
Genes (223): NPEPL1 ENTR1 INTS11 RERE TENT4A SHMT2 GID8 RBCK1 ETF1 CS ERGIC2 NSUN2 MAPKAPK2 PLCD3 EIF2S3 ADRM1 ASPHD1 B3GALNT2 C1orf122 ZNF692 ECE1 MYBL2 PPP1CB MVD PRKCA AKIRIN1 SALL4 TRIM28 VPS26B ISG15 PIAS4 DVL1 PDAP1 LRP5 CUEDC1 RTEL1 COQ4 SFXN3 IGFBP2 CHD7 RCN1 APEH AIFM2 STX16 WIPF1 GCN1 RPS3 MXRA7 SH3PXD2A PCSK6 DESI1 POP4 PFKM SHISA5 PPIA EPHB4 GNPAT PSME3 DMAC2 RCC2 DDX46 HYI NT5DC2 IGFBP7 ELOB FBXW5 SLC38A5 UBE2Q2 TRAF7 LRP11 RNF11 IGF2R CNP LRRC41 TUBGCP2 IRAK4 CEBPB FMNL1 PACS2 FKBP10 H2AX ATP5F1D SLC25A33 PIGG RBBP8 ADAM15 DBNL KXD1 ZFP36L2 HDGF NSD2 LMAN2 SET MRPL52 AP1M2 H2AZ2 PDE4D AP2B1 SLC16A3 KRT17 PPP6R2 DHRS4 TPCN1 CCNG1 CD63 RAB1B OAF SYNJ2 SLC19A1 GPAA1 MARCKS ICMT NPLOC4 MLLT3 AMOTL1 ARHGAP10 MAN1B1 MAD1L1 LTBP3 NDUFB7 PABPC1 NETO2 PIGQ FARP1 GON4L RPLP1 MID1 PITX1 H3C12 ESYT2 MMS19 FAM120A TMEM65 SPG7 DPP7 CYB5R5 CDV3 NELFB COX6B1 TARBP2 RPS6KB2 WIPI1 MRC2 PSMD3 CCDC51 AIG1 NELFCD DBI NEDD8 RTN3 SERP1 ALDH3B1 CCT5 GAK UBL7 RPS26 SZRD1 RPLP0 PPP2R5D TARBP1 NADSYN1 TALDO1 WIZ GIPC1 MCAM DYM GAPDH ITGA3 ANKRD9 SPATA20 ADARB2 RPS29 MKNK2 P3H1 TMED9 MACROH2A1 PLD6 FURIN LGMN URM1 BCL7C AKR7A2 GTF2I PPM1G CPSF1 CINP SELENOO CRIM1 SMARCC1 ATP5F1B RPSA SAMD11 COPS7A HNRNPH1 SELENOM SKIC8 HIGD2A FAM50A MTHFD1L BARX1 ELAC2 AGAP1 FUOM TMEM219 EDC3 POLRMT SSBP4 CSNK1A1 NGRN RCC1L PPP1R12C ASB13 KIAA0930 RPS2 OGFR ZNF672 STUB1 APRT SH2B3 IGFBP6 COPS5 SCO1 ZBTB46

Column: 12915_2020_769_MOESM16_ESM.xlsx-F234_Clustering-Unnamed_1
Genes (266): LIMS1 LRFN4 MTCL2 KMT2A FAM220A ACTR2 PICK1 BMP1 COQ6 OTUD5 BBS4 PTPRF PC LARP4B POMGNT1 HEXD CARD10 TCOF1 YAP1 PXDN SLC2A13 PARP14 ATP2B1 SLC1A1 NUDT3 NVL LETM1 YTHDC2 GCN1 ALMS1 IMPA2 NF2 KRT80 CHD3 NAGLU SPTBN2 ADARB2 CTSD CYTH1 ZNF562 SLC35B4 POLM XRCC3 FBXL6 FIG4 NAAA PLCG1 STYXL1 AP5B1 DHX33 AP1G2 PSMD2 CABIN1 MAPK8IP1 DDX19A COQ8B PLCB3 PJA2 FAAP100 SUDS3 MCFD2 TEAD1 ATG13 HECTD4 TOR4A HACE1 FMNL1 DGCR2 ARHGEF17 DENND5B DDX19B PDXK MCUR1 ZNF674 URB1 FADS2 PLPP6 CTIF SEC16A COL4A5 DENND1A BCAP31 PPP5C BCR GCDH FARP2 PNPLA6 AGTPBP1 MCAM PCCB COL4A2 FGFR4 ANKRD11 GHDC BMS1 LIMD1 TM9SF3 SS18L1 LMAN1 MEGF6 SPIRE2 PTGFRN YARS1 MAU2 PRRC2B RFT1 ZC3H18 EMB ANKS1A C12orf43 TBC1D16 EARS2 ITGA6 BIRC6 LONP2 SDF4 CHD4 B4GALNT1 FBF1 OXSR1 ZYG11B SEMA3B COL7A1 TANGO6 ZNF584 TYSND1 POFUT1 NIBAN2 WRAP73 GRAMD4 EIF4G1 NAA50 YY1 B9D1 SERINC3 KDM6A NME6 MRPS25 SNRNP200 MSL1 NUP210 TMEM53 TKFC PLD3 DCTN1 GALM KRT7 CC2D1B LAMC1 H3-3B TBKBP1 RTEL1 CCNF MCM3AP EXOC6 PIK3R2 FBXL19 CCDC167 SRRT JPH1 OSBPL8 DHRS7 SYMPK SAPCD2 USP22 FAM107B CTU2 INTS1 MID1IP1 PTK2 FAF2 KRR1 WWTR1 DIAPH1 ACOT8 EHBP1L1 WIZ NPR3 SBF1 TFPI WDR77 URI1 TRUB2 MAST2 PTPN13 IPO5 STK32C AFAP1L1 QSOX1 PHF19 SMG7 PTPA COLGALT1 ZNF236 PEF1 FHOD3 PLOD3 HDAC4 CAPN7 HECTD1 PPP1R26 XYLT2 WNT10B DFFB MANBAL PAAF1 UBTF PAM CLCN7 MED4 RNF123 ARAP1 ALG8 ZNF74 COX18 ASXL1 TBL3 RNGTT ZMAT2 POLE CNTROB SHPK UNC119 FANCA ZNF655 LMO7 METTL27 CASC3 PI4K2B PXMP4 TIMM50 ITPR3 ISOC2 USP24 ANTXR1 CAD NCDN NEDD4L TSPYL2 TBL1X SMG1 MYO5A HARS1 GTF3C1 TRIM25 GRB2 UVRAG BRAT1 SERBP1 ZNFX1 UNC13B NEK7 INTS6 UNKL COL4A1 EFR3A RHOBTB3 SLC35A4 DHX37 TTC3 PCSK7 WDR11 IARS1 PEX26 EXOC7 CD59

Column: 12915_2020_769_MOESM16_ESM.xlsx-linear_regression-Unnamed_1
Genes (662): METTL27 ASB13 DHRS4 MANBAL AKR7A2 SUOX SDF4 DBI SERBP1 LIMD1 POLE ZNF584 USP24 C12orf43 ZBTB46 C19orf33 MRC2 CD63 CAMK2N1 B4GALT2 RALGDS CHD4 TALDO1 FANCA MED4 INF2 ZNF511 FMNL1 CAMTA1 CYBC1 CEBPB H3C12 ZMIZ1 URM1 ZFP36L2 PICK1 ELAC2 CCDC167 GTF2IRD1 SERP1 SPG7 IGF2R MRPL52 NGRN KRT80 CUEDC1 CPSF1 WDR11 SLC16A3 SLC19A1 COL4A5 TOP1MT YTHDC2 CDV3 ADAM15 AP1B1 GORASP1 PLD3 ARHGEF17 LTBP3 CLCN7 ZBTB20 PPP1R26 ACTR2 LMAN1 ADGRE3 NUDC SEMA3B TTLL1 NEK7 YAP1 PJA2 SPIRE2 SRCAP MAPK12 COLGALT1 DENND5B SMG1 LRP11 LAMA4 SLC35B4 SPATA20 TBXT CAGE1 TBC1D16 DHRS7 PPIP5K1 PFKM SNAPC4 SHMT2 ENTR1 OSBPL8 PIGQ CBARP NAAA IPO5 ZMAT2 SMG7 POLM BRAT1 CTIF CCNF ZNF672 ARAP1 GCN1 ADARB2 EFTUD2 DPP7 LETM1 BCL7C ERGIC2 PTEN YARS1 ATP5F1D TMEM9B LRFN4 CAMSAP1 ZYG11B HECTD4 SSBP4 POMGNT1 DDA1 MBD3 ITGA6 MEGF6 MCRIP2 DYM HECTD1 ATG9A RPL10A MCAM LRRC41 AP2B1 COPS7A H2AX NCOR1 KIF2C HNRNPH1 SLC25A33 MAPK8IP1 ECE1 WDR74 MAPKAPK5 STUB1 SUDS3 NELFCD ANKRD9 COQ4 NPR3 PSMC3 HDAC4 PIH1D1 SMARCC1 RCN1 IRAK4 CCDC124 TRAP1 RPL38 EXOC6 MRPS25 RNF11 ANKRD10 HMGA1 MID1 EPN1 CYTH1 AMOTL1 ATP5F1B GTF2I SMARCA4 COX6B1 ACOT8 TPCN1 PDXK SELENOH ZNF692 NME6 DDX19B NAGLU MPRIP URB1 FASTK PIGG UBR4 EVPL AKIRIN1 TARBP2 COL22A1 LONP2 RTEL1 BRD9 MAN1B1 BMS1 GAPDH ALDH3B1 NSD2 CHD7 PRKCA OAF RNGTT DIAPH1 PSMD11 TRUB2 TXNL4A INTS1 SNF8 TNKS2 EFR3A FAF2 TRAF7 C3orf18 COX18 SLC38A5 PACS2 AGO2 KCMF1 EDA NAA50 MTHFD1L SH3PXD2A TAFA2 COL7A1 CCNG1 MAPKAPK2 ZNF587 ENAH UNC119 KMT2A SEC16A SERINC3 CDC34 NCDN MKNK2 FIG4 RBM23 DAPK1 SET NHSL2 PTPRF EHBP1L1 TMEM53 LAMC1 TIMM50 PKP3 POLRMT ITPR3 FBXL6 NUDT3 UVRAG PCNT PTGFRN SYNGR1 TRIM28 DDX19A PNPLA6 QSOX1 ACAP1 KIF26A DCTN1 WNT10B FBXW5 FAM50A ACTN4 UBE2Q2 NEDD8 SCMH1 MAPK3 SPAG16 RABEPK CABIN1 MVD SYMPK TMEM64 ZNF335 SELENOO LARP4B RNF212 BAG2 B9D1 PLCG1 GPR137 DDX46 PIAS4 AP5B1 LRP5 JPH1 NUP210 DTX2 AP1M2 APBA3 PSMD2 ZNF74 GON4L RANGAP1 AP1G2 PPP2R5D TUBGCP2 STON2 EARS2 ABCB8 WDR1 TEAD1 OGFR RCC1L ZNF674 SS18L1 ICMT PARP12 RCC2 FADS2 BMPR1A ESYT2 EXOC7 ELOB HEXB MAU2 HACE1 LIMS1 EIF4G1 ZNF236 FSTL3 FARP2 NADSYN1 GRB2 KCNAB2 PITX1 TSPYL2 OTUD5 COPS5 RPS29 RTN3 PXDN PPIA AP2A1 RPS28 DENND1A FBF1 STX16 ADRM1 C1orf122 UNC13B RPLP0 CRIM1 SZRD1 PXMP4 HDGF RPSA CAPN7 PCF11 YY1 MXRA7 PLCB3 RAB1B MAST2 SLC1A1 MAP2K1 TMEM181 ZNF562 QSOX2 SLC35H1 NECTIN2 GPAA1 SHF ALG8 FKBP10 ZNFX1 ZC3H18 SLC35A4 ALMS1 MXD4 LAMC3 TP53I13 FBRSL1 GGACT CRY1 LGMN SNRPD3 PCSK7 TENT4A PLPP6 DHX33 PSMC2 DESI1 MAZ EDC3 FJX1 BARX1 RPS3 PEX26 PAAF1 CD59 PLCD3 HYI GTSE1 PLPP2 VKORC1 ZNF354A PCCB TMED9 MCFD2 ETF1 BIRC7 ANKH RPS5 WWTR1 RPS6KB2 CCT7 MMS19 SETD1B PSMD3 HEXD FAM220A AIG1 UNKL PPP6R2 CNP PHF14 SNRNP200 SCO1 ISG15 FASN SFXN3 POLR2B RBCK1 PGPEP1 EMB LMAN2 SRRT BIRC6 NSUN2 ANKRD11 PC CINP ITGA3 RPS26 SBF1 ARMC9 IMPA2 KDM6A CSNK1A1 MACROH2A1 PCSK6 AIFM2 PDAP1 TUBA1C IGFBP7 APRT ASB6 TBKBP1 USP22 TCF25 DAZAP1 NFYA EIF2S3 IL17RA ASXL1 ANTXR1 FARP1 PARP14 TFPI KXD1 PFDN5 TOR4A BMP1 B3GALNT2 SALL4 FAM107B TMEM138 WIPF1 KRT17 TRIM25 DGCR2 BCAP31 MSL1 TMEM65 RPL28 DMAC2 SYNJ2 FGFR4 DGKZ IARS1 EPHB4 GAK NVL SLC2A13 RPS2 CNTROB MED24 CS DVL1 TCTA SH2B3 TMEM183A GID8 MYBL2 MYO18A SUZ12 P3H1 RNF123 CILK1 CNNM3 CHST12 PEF1 WDR77 TMEM219 NISCH RPS27L UPF1 RNF130 NIBAN2 TARBP1 HIGD2A UBL7 ISOC2 INTS11 CASC3 PI4K2B PCYT2 AGO1 WIZ MAD1L1 MEPCE XRCC3 H2AZ2 AGTPBP1 FAM120A RHOBTB3 CCDC51 POMT2 SNRNP70 URI1 POFUT1 PSME3 PPP1R12C KRT7 PTPN13 MYO5A GNPAT PLOD3 CCDC3 PPP6R3 NT5DC2 ANKS1A SAPCD2 ARHGAP10 FHOD3 NDUFB7 FAM120AOS RFT1 CARD10 GRAMD4 MIDN MLLT3 ERLEC1 ZNF354B MCM3AP CCT5 PPM1G SHISA5 PAM KIF18B TK1 GTF3C1 DHX37 ATP2A2 RBBP8 FAAP100 ATG13 GUSB WRAP73 H3-3B MAP3K5 CAD PABPC1 LMO7 GCDH TANGO6 PSD3 PRRC2B NELFB PTK2 COL4A2 KRR1 DBNL UBTF TBL1X PBXIP1 DST CYB5R5 TCOF1 CTU2 KIAA0930 MYH9 TYSND1 NPLOC4 POP4 STYXL1 XYLT2 PHF19 ATP13A2 STK32C CHD3 AGAP1 RPL35 COL4A1 OXSR1 NETO2 CC2D1B BBS4 TBL3 VPS26B RERE INTS6 FUOM B4GALNT1 ASPHD1 NF2 NMT1 MARCKS NDUFV1 COQ6 PPP5C BCR MID1IP1 PPP1CB AFAP1L1 GABRE APEH ATP2B1 TBC1D9B EEF1A1 ABHD14B GALM FBXL19 DPP9 PDE4D PLD6 RPL27 IGFBP6 TM9SF3 SPTBN2 MCUR1 TTC3 SKIC8 GIPC1 TKFC FURIN MCF2L GHDC PTPA PPM1F EEF2 FBXW9 HARS1 ZNF655 WIPI1 DFFB NEDD4L IGFBP2 COQ8B MTCL2 RPLP1
